Gene lists read by software from the paper's tables and supplementary files (Rummagene). Names were converted to human gene symbols, whatever the organism studied; row order is not kept.

Genes (1328): GNA13, RANBP2, EFR3A, NUP98, VDAC2, NDUFC2, AP1G1, ILKAP, UQCR10, RBM15B, STX4, PDS5A, TMEM214, ZNF207, GTF2I, EXOC3, SDC4, NUP107, DEK, RPL3, CYC1, SAMD9, KIFC1, ARRB2, PLTP, MTCH1, ESYT1, NDUFA2, IMPDH2, RORC, BST1, CAPN1, PYCR3, CEP76, RUVBL2, HADHA, TMA16, NCOA5, PGAP1, NLRX1, ZHX2, MT-ND5, CLU, FAS, LIG4, PI4KA, CBFB, CISD2, EIF3L, CORO1A, HYCC2, DECR1, RPS18, SRSF3, RFC2, MOGS, TMEM43, HNRNPA2B1, POLB, YTHDF2, MDH1, DNMT1, SMARCA2, CAMK2G, EFHD2, COL6A3, ARHGDIA, RBM43, LGALS9, EIF2S3, SRSF6, AKIP1, TEX10, MPEG1, CCDC181, HDLBP, MSN, MCM7, GLUD1, SAXO6, HMMR, DYNC1I2, ALDOA, KHNYN, NDUFB7, CYFIP2, CYB5R1, RPS29, EIF5A, ACTR2, DOCK5, RFLNB, LRRC47, RTCA, ARF6, CTSD, ATP5MG, JAK1, HNRNPLL, ITK, NDUFS7, ANKLE2, GNB1, EIF3D, GTPBP1, HNRNPR, SSBP1, OGT, NUCLEOLIN, MDH2, ATP5PB, STOM, HSP90AB1, FMR1, RPS23, MICOS13, APC, RNF31, RPL36, MIOS, STK10, MAP4K1, FLII, PTDSS1, ARID1A, HNRNPA3, SMARCD1, NUP210, NOMO1, VAPA, APEX1, DDX24, EIF4A3, GPSM3, MYO18A, SPCS2, RPL6, VPS51, CHD1, NAAA, NDUFV1, TF, FGF2, RPL8, RFTN1, VPS18, RETSAT, TOP2B, CUL3, PKM, ZNF512, ADD3, VPS11, THRAP3, PDIA2, AGPAT5, SUPT16H, TRAPPC3, TUBG1, DCAF7, CCP110, CTNND1, SARNP, CAMK1D, RPS6KA5, DPM1, DMTN, CHMP4B, ZDHHC13, TMEM109, SBNO1, SEC11A, GOLGA7, CKAP5, TSLIG3B, USP9X, CYBRD1, RPS17, RPL22, MAP4, H1-0, CD247, MED24, CORO1B, DTX3L, DNAJC11, AUH, TFAM, SOAT1, RPS25, HP1BP3, HNRNPH3, RPL22L1, ALB, PUF60, TNFAIP3, CHCHD3, NIPSNAP3A, OFD1, LRRCC1, NUP62, SECISBP2L, SPTBN1, RPS28, ABCA13, RPL11, BRI3BP, C2CD3, ATP2A2, PARP9, HACD3, MYCBP2, MCM5, LAS1L, TNC, MTDH, TBC1D31, SAR1A, ATP5MK, PTPN7, ACSL1, STUB1, CCNY, RPL13, NEDD1, NUP58, THY1, ACAP2, LUC7L3, SNAP23, PGLYRP1, EIF4A1, NEK2, DNAJC13, RPL18, DDOST, MSH6, PRF1, ARPC5L, RPS16, SERPINI2, PEDS1-UBE2V1, COL6A1, VPS33B, DNAJB1, NLRC3, MKLN1, ANXA6, NDUFS2, RPS11, TUBGCP2, PRKACB, RPLP0, CLPTM1L, ALDH3A2, DRG1, CSNK2B, EEF1B2, DNM2, TCHP, FEN1, VPS16, HNRNPD, MAP4K4, RBPJ, RALGAPA1, EIPR1, GTF2B, HSD17B11, CSNK1A1, IST1, CCDC18, LRCH1, DEF6, SRPRB, S100A9, NOP9, MTREX, CD8B, NDUFA7, NAV1, RPL19, RTRAF, ZNF24, SORBS2, DNAJB6, ELOB, PARP14, KRAS, LIG3, CAPZA2, NIPSNAP2, UBAP2L, ADAR, SDCCAG8, ALMS1, GZMB, UPF1, TUBGCP6, NDUFA12, RAD21, POC1A, HSP90AA1, GNAS, HNRNPAB, ARHGEF4, VAMP5, HSD17B12, RIPK1, STIP1, SHBG, TOP1, SRPRA, FGB, CCDC127, RPL31, PIBF1, XPO1, DMGDH, ACAP1, CAND1, EXOC2, APLP2, DDX47, ARHGEF2, AP2A1, SLC43A3, DDX3X, NNT, PALM2AKAP2, SLC4A1, SH3BP1, CSNK1G1, FNDC3A, ATAD1, SMC3, IFI44L, PRDX1, PGAM5, SSNA1, ATP1A1, ACAT1, NCAPH, OSBPL8, YARS1, PIGS, ALDOB, NAP1L1, GAK, KRIT1, SMC2, RPS5, PCBP1, ACSL3, MPC2, RPL32, ELMO2, CCDC22, PCM1, IMPA1, TUFM, TMEM11, TRA2A, RPS4X, CAPRIN1, SACM1L, ACTN1, DNAJC7, RDH11, FGG, CSK, PRIM1, HYCC1, MPP1, HDAC2, TXLNA, STAU1, LUC7L2, TCP1, SLC25A4, TRA2B, ANP32E, CDC73, SRSF7, NME2, NDUFS5, PA2G4, TRANK1, LCP1, ORC3, BUB3, NR3C1, SYMPK, EHD1, VRK1, NMI, CNOT10, ABCE1, XRCC5, NFIC, CEP350, AKNA, COXFA4, SUB1, VRK3, NFXL1, DYNC1LI1, RBM39, DNAJC9, CTSW, TXK, ECHS1, RB1, AGO2, CCDC61, GSK3A, CEP44, CEP41, NCKAP1L, VPS4B, SNU13, ELMO1, CEP63, SNRPD2, KCTD20, ZRANB3, CCDC15, CSNK2A1, HSPA9, MYH9, SFPQ, HMGB3, PRPF19, PACS1, SYCN, MATR3, CTCF, CHAMP1, FN1, MORC3, DNASE1, CEP290, RHOH, NDUFA11, RPL35, PARP12, COPA, GEMIN5, CPT1A, PACSIN2, GCC1, SACS, CCDC77, PPIB, CEP97, HAUS1, MPO, CEP57, WDR43, CEP85L, DDX1, BTF3L4, DDX21, EMC2, MCM3, CD47, UBASH3A, ZNF622, STOML2, WDR90, STAT3, AIFM1, MYL6, NHERF1, AGK, SLC46A2, EDF1, ERCC6L, LUM, TUBGCP3, PRKDC, VCL, ECPAS, PAN2, CLTA, PRDX2, TLK2, CNOT1, C1QC, BIN2, PTPRC, RPLP1, SMCHD1, TMC8, PTPRF, ATP5F1D, DHODH, SLTM, PRKD2, LPAR2, ARCN1, SEC24C, KRT10, RPS12, VRK2, SMPD4, CARD6, NCAPG, KCTD12, RBBP4, IDH2, H1-10, PAK1IP1, YARS2, SF3B3, CALM2, ATP5F1A, COL17A1, SFXN1, SMC1A, IL4I1, FMNL2, PARP1, FLOT1, AKAP9, SERBP1, APOOL, XRCC6, BCL11B, NAPA, DCN, VAV1, PHB2, RPS8, RPL10, LGALS8, RTTN, EEFSEC, COPB2, UHRF1, NXF1, IKZF1, STXBP2, TFCP2, BDH1, PARS2, RPL18A, MX1, CDK5RAP3, GFPT1, PLEC, TRIM38, IFI35, CHMP2A, USP8, FARSB, DOCK8, NDUFS4, MT-CO2, MSH3, HSPA5, TRAF3IP3, U2AF1L4, RCC2, CCDC69, MVP, DDX39B, SCLT1, IKZF3, DGKZ, ADD2, TNXB, EPB41, CCT2, IQGAP1, SPTAN1, API5, HOMER3, DARS2, NUDT21, BTF3, HBS1L, ILF2, FLNA, PITPNM2, RALGAPB, CCT7, MAP2K3, PRSS16, LRCH4, DDX17, MOV10, MESD, KCTD10, ERLIN2, KIF2A, ARHGAP26, MPG, NDUFA10, SMARCD2, THEM6, VASP, NUP35, CSTF3, DPF2, PPP1CC, EIF4G2, C2, CCAR2, MRE11, SYNCRIP, KDELR1, RFC1, PTPN6, FERMT3, DKC1, KIF4A, RGS19, MYH13, MANF, BSG, CNTROB, ATP6V1A, HCFC1, KHDRBS1, LRCH3, RPL28, IGF2BP3, PREB, H1-5, KPNB1, EMD, TCF7, SNRNP40, GNG2, DDX6, YY1, SLC25A13, NOP2, UBTF, CHMP1B, EPB41L1, ADAM10, MT-ND1, VDAC1, SIGLEC1, VPS13C, ZAP70, ACTL6A, CEP55, PRPF8, STT3B, STX5, SLC29A1, SPATA2, ARHGAP4, PLPP3, HAUS6, LARP1, EIF6, RPS14, SUCLG1, NIBAN1, DIMT1, AK3, SGPL1, GATAD2B, DCTN2, PHGDH, AMACR, SNRNP70, BANF1, BAG2, AP2B1, NDUFB11, KRT24, DNAJC19, CEP43, CEP128, ABI1, TRAM1, LDHB, RAC1, XRCC1, LPGAT1, RALA, CEP135, RAPGEF3, IFI44, AGPAT1, NDUFB4, EMC3, DCTN4, TBC1D2B, GIT1, CD2AP, AHSG, BCKDK, SLC16A1, VAV3, LONP1, HAUS3, NUP88, RBM4, CLASP1, NDUFB10, SNRPD3, FUT8, ERP27, UFL1, PSPC1, SRPK2, EIF5B, LBR, SMU1, EMC4, CHD4, TUBGCP5, HAUS4, PPP2R1A, CACYBP, ODF2, PLBD1, DNAJB4, GNAI2, USP10, TOP3B, KIF2C, MTMR1, HSDL1, RAVER1, RFC5, LIG1, LCK, DNAJA1, TMOD3, RNF213, SPCS3, RAB35, CD8A, CBL, PSAP, TNIP3, PIK3R1, CLASP2, ITSN2, P4HB, TIMM50, CTNNA1, PARL, DENND2D, TMOD1, WDR5, CNOT7, DDX50, EIF4G1, MED16, PPP2R3C, RBM42, MACROH2A1, UQCRC2, THEMIS, DNAH9, AGPS, ARHGAP45, ARHGAP9, CEP295, GRK2, TARDBP, PAICS, CNP, CEP78, EIF4G3, SMARCE1, GCDH, MADD, SMC4, EPS15L1, RUNX1, POLDIP3, SMAD4, SKIC8, PRELP, PRP4K, PSIP1, SPATA6, MTHFD1, MAPKBP1, ARHGEF1, ARGLU1, NUDC, DYNLL1, DDX5, RPN1, HBB, SRP54, ARHGAP30, SBDS, STAT1, SRSF1, ABLIM1, SARM1, LRRC59, DBT, SNRPB, POC1B, RBM15, MAP1S, NDUFS8, HSPA8, CAPN5, SEC61A1, AP3B1, ABI3, RCC1, RBCK1, HNRNPU, ITPR2, BZW1, CDC37, ZNF326, ATP6V0A4, ACOT9, ELANE, SFI1, EVL, CETN2, RHOT1, AKAP13, VIPAS39, HELZ, ACTR3, MAPRE2, CCT3, TUBGCP4, MYADM, MTCH2, PLGRKT, ERH, CKAP4, VIM, PRKAR2A, DYNC1H1, CAPN7, NDUFV2, ARPC5, PTPRCAP, CCT8, PIK3CG, GRAMD2B, SAMM50, HNRNPUL2, RPS6, CIB1, SULT1A1, RBBP5, MAP1A, EIF3G, OPA1, CFL1, CDK5RAP2, LRRC40, DNTT, CEP83, HACL2, SEPTIN9, RPS21, GATAD2A, PICALM, RFC3, RNF114, SMARCC2, EMC7, ITM2B, GLG1, G3BP1, SATB1, BRK1, SAP18, TRIP12, MKRN2, HSP90B1, PLRG1, HYOU1, TAP2, MX2, CPSF7, MGST1, DDX23, MPHOSPH8, DARS1, DHX29, RPSA, ACADS, CEP70, ZDHHC5, ANKRD13A, FKBP3, PPIA, NDUFS1, ATP6V0D1, SEC22B, HSD17B10, NIPSNAP1, SRP72, DOCK10, LCN2, DHX9, IPO5, EIF2B4, DLAT, TRIM4, PRIM2, GPNMB, CNOT11, NDUFV3, ANK1, ADD1, PHF2, UBASH3B, CEP250, CEP95, RBM25, HNRNPL, LARP4B, DCTN1, DHRS7B, ARF1, CELA1, RBMX, PDS5B, FOXP1, PIK3C2B, LEMD2, LETM1, U2AF2, PRDX6, WDR59, KDM1A, SH2D1A, NUP93, PYCR1, RPS13, ABCF2, SPATS2, RACK1, PTBP1, NONO, NDUFS3, RPL12, A2M, UQCRC1, TOMM20, ALDH2, NDUFB9, FCHO1, EIF2S1, SUN2, RBM14, MTPAP, ATP6V1B2, TMEM41B, SYK, GP2, RNASE1, B2M, MYO9B, SRSF4, CPSF6, UQCRQ, MGST3, RPL17, OAS1, HAUS8, FLNB, APOO, ATP13A1, HNRNPM, NUP205, SSRP1, RPS19, SLA, SUPV3L1, CNOT9, CAMK2D, HAUS7, NACA, KIF11, CREB1, CEP131, H2BC26, ATP5F1B, CEP152, TWF2, LMNA, NCAPD2, SCRIB, HNRNPF, RPL38, DNAJA3, NDUFA8, RUVBL1, ACTR1A, MDN1, SERPINC1, VPS39, VCP, ABHD16A, TMEM33, NCAPD3, LDHA, CEP68, RPL26L1, EMC1, YWHAE, HADHB, SKAP1, HACD2, AFG3L2, SCFD1, CCHCR1, MYO1C, PRPS1, EIF2S2, DERL1, PAG1, TRIM25, EFTUD2, DOCK2, GAPDH, SBF1, EIF3F, ATP5PO, RFX5, RRBP1, TUBA1B, MORF4L1, HYLS1, CLTC, GSN, MAN2A1, CALD1, TTC7A, CLIP2, CYP2U1, MTA2, PDK3, NDUFA6, EXOC1, RPS26, EDEM1, TLE5, FLOT2, EIF2AK2, SF3B1, LMNB1, FXR2, MAGT1, NIN, RPS27A, CORO2A, ERBIN, YTHDC2, SMARCA4, HSPG2, IMMT, CYLD, H2AZ1, EIF2A, DOCK11, FKBP11, PDCD4, CDKN2AIP, SEPTIN1, NME7, CORO1C, RPS3, BUD31, TSLIG3A, JUP, EEF1G, GSTP1, CDC40, GAR1, DNAJA2, RPL36A, ARPC1B, ALDH18A1, MTX2, WASHC5, TIMM21, CSE1L, LMNB2, ACTB, PRPF6, AHSA1, EML3, SPTB, FAR1, POC5, EDC3, MOCS3, ESYT2, SMARCA5, CROCC, DOK1, SLC25A12, LAT, PDIA3, ERGIC1, SLC25A53, ARFGAP2, MAP2K7, FMO2, TMPO, PDIA6, MIIP, OAS2, RTCB, DDX31, CUX1, RASAL3, GC, USP39, IKZF2, HSD17B4, RASGRP2, PLK1, FARSA, NOP58, NMT1, DTX2, VDAC3, SQSTM1, RETN, MRPL12, NFATC1, TSG101, DDRGK1, DDX41, CEP120, COLGALT1, NUP133, XRCC4, RPLP2, RPS20, SNRPA, EIF3A, DYRK1A, PGK1, IK, AP3D1, TXNIP, CCT6A, TBL2, WASHC4, BZW2, TUBB2A, SND1, PLOD3, EXOG, RPA1, NUP160, EEF2, GCN1, TRAF4, MSH2, FXR1, SPTA1, DIP2B, CETN3, EIF1, IQGAP2, PAFAH1B1, SHARPIN, ALYREF, SRP68, SNRPB2, PSD4, NUF2, CPLANE1, CDH1, GNPNAT1, SLC25A11, RPS7, STT3A, AP5S1, DDX18, NDUFB6, EIF1AX, GNB2, DHX30, TTN, PSMD2, RPS6KB2, CAPZB, POGLUT1, CEP85, DR1, GFOD1, DNAJB11, XRN1, SLC25A1, STXBP3, MECP2, HAUS2, NDUFB8, H2AC21, GMPR2, PRKAR2B, TMCO1, WRAP73, MYO1G, DGKA, RPS3A, ARPC3, FMNL1, CNTRL, FBL, CARMIL2, SEPTIN7, NDUFA9, COPS3, IFITM1, TPM3, WASF2, AP2M1, NELFB, TXN, LPCAT3, SPICE1, MMAA, CDC5L, PIK3CD, PSMC5, ENO1, MPDU1, POLG2, EWSR1, CD5, CDC50A, ABCF1, RALY, SEC23B, ILF3, RPS15, PHB1, ZC3H15, PNPT1, PDK1, HSPD1, CLPX, TYK2, MIB1, RPL29, RPN2, VPS45, SLC25A3, SEH1L, RPL24, LACTB, GSE1, AKR1B1, KIAA0753, SYNJ1, SMARCB1, SH3KBP1, ATP5PD, ZC3H7A, TAX1BP1, HAUS5, HSPE1, KTN1, PRRC2C, NCAPG2, NOP56, TAOK3, ZC3HAV1, NTPCR, CD1E, PABPC1, SEPTIN6, KARS1, TM9SF3, HSPA1A, RFC4, NDUFA3, ETF1, EDC4, CD74, U2AF1, KIAA0586, CARD19, EMC8, ARMC10, POLR2B, YBX1, PCNT, ERP29, UBXN4, MAN2B1, TOP2A, NDUFB5, MYBBP1A, SCYL1, CSRP1, COQ8A, ARID2, ABCD3, FOXK1, PFN1, SNRNP200, HNRNPA0, FUS, CPNE1, LRRC45, HPX, BCAP31, WDR18, COL7A1, FGA, CD4, ZCCHC3, SMC6, RPL15, DHX15, GTPBP4, RPS27L
Column: 41598_2019_43338_MOESM2_ESM.xlsx-Samples_Report_20160601-Unnamed_2
Caption: The initial analysis (Suppl. Table **1**)  Suppl. Tables 1

Genes (1197): GNB1, CEP350, DYNC1H1, EMC2, MSN, MYO18A, FLNB, COQ8A, RPS27L, MORF4L1, JUP, HYOU1, ACTR3, SRSF7, ELMO2, FLNA, IDH2, BAG2, NUP58, RBM15, PAN2, SNRNP40, DCTN2, FARSB, HNRNPAB, ACAP2, ENO1, CARD19, DOCK5, SMC2, HACD3, PHB2, CEP97, DTX2, MTA2, CLASP2, SLA, ATP2A2, RDH11, H2AC21, PLTP, RPS21, GNL3L, EXOG, CEP57, CYB5R1, NCOA5, ADD2, RPS4X, WASF2, FMR1, RBM14, DARS1, PLPP3, AKNA, LPCAT3, LCK, MGST3, PRKAR2B, EEFSEC, SCYL1, RASGRP2, SLC25A4, IGF2BP3, MDH1, NDUFS7, ARHGAP45, GTF2I, MAP2K3, ARHGAP4, DKC1, VPS4B, NDUFA10, LMNB2, POLDIP3, SACS, FBL, IMPDH2, MAN2A1, GNPNAT1, CAMK1D, MPEG1, OGT, ACTL6A, EMC8, CD74, MAPRE2, GAR1, SEPTIN9, ARID1A, DIMT1, FLOT1, HYCC2, SEC23B, EMD, SEPTIN7, RHOT1, TLK2, NTPCR, EDEM1, UPF1, GFOD1, LRCH4, CORO1B, C1QC, SPTB, GPNMB, CEP295, GEMIN5, MESD, GP2, TMA16, MSH2, CLIP2, CCT7, SYMPK, NAAA, CLTC, SUCLG1, SPCS2, OAS2, STOM, NR3C1, FMNL1, COPS3, P4HB, ERLIN2, NMI, EDC4, EIF4G2, DDX19B, NLRX1, RPL28, CLPTM1L, CTNND1, SERPINI2, NHERF1, MT-ND1, SYNJ1, ISG15, KIAA0753, RALY, CNTROB, EIF3L, NEK2, DYNC1LI1, RBPJ, RPS3, H1-10, NDUFV3, CROCC, PEDS1-UBE2V1, RCC1, XRCC1, DNAJC11, PCNT, DPF2, BST1, PARP1, DDX17, FAR1, PLRG1, ARHGEF4, NCAPG, SNRPA1, VPS33B, ERP29, PRPF8, GSE1, GMPR2, CDH1, VDAC2, CHMP1B, FGA, SMPD4, CEP95, MAPKBP1, CCHCR1, RALGAPB, UQCR10, SNRPB, ITSN2, MSH3, SCLT1, DYRK1A, TRIP12, G3BP1, VRK1, ALDH18A1, ANP32E, AKAP9, ERBIN, PDS5B, EIF4G1, GSTP1, MYO1C, RPS19, HSDL1, KHNYN, TBC1D31, AP3D1, SRP54, NUDT21, EPB41, NUP107, SERBP1, NFXL1, MANF, TRANK1, VIPAS39, TUBGCP6, CNOT1, RFC4, RTRAF, PARP9, SPICE1, CAPN5, IMMT, ZDHHC5, ABCF1, KIF2A, SATB1, TOP2B, SAR1A, AGK, DDX18, GOLGA7, CD47, NIPSNAP3A, PHB1, PAFAH1B1, USP39, PHF2, AKIP1, DCTN4, LIG4, NUP88, TRAF4, APOO, GRK2, PYCR1, SUN2, ORC3, NUP160, CORO1A, NUP93, HSP90B1, EWSR1, MAP4K4, FOXP1, VRK2, MORC3, HCFC1, EIF2S1, ABCF2, MKRN2, TIMM21, TMEM33, CDC50A, HNRNPD, NOP2, PACS1, SPTAN1, EIF4G3, ECPAS, SMARCA2, EXOC1, HNRNPF, MOCS3, ELMO1, DHX29, CYP2U1, MTCH2, DHX9, CAPRIN1, PTBP1, NAPA, SLC25A1, STX4, WDR18, LIG3, PNKP, ARHGAP9, PGAM5, NDUFS8, TSLIG3B, FERMT3, AFG3L2, RALGAPA1, BRI3BP, HSD17B4, MRPL12, LMNA, LRRCC1, COL17A1, CEP83, DDX5, HP1BP3, CHD1, NCKAP1L, SNRPA, VRK3, MPP1, IQGAP2, NIN, RIPK1, VAV3, ITPR2, CCNY, CEP70, LACTB, PIGS, API5, APOOL, USP8, DNTT, IPO5, LARP1, SQSTM1, GSN, IKZF2, KTN1, PRKACB, ZNF512, UBXN4, WRAP73, RPL18A, SEC11A, CEP43, GZMB, CYLD, MIOS, TMPO, EIF3G, DARS2, DOCK10, CARMIL2, DECR1, ILF2, ARHGEF2, TWF2, PALM2AKAP2, PITPNM2, FN1, CARD6, EIF4A1, CEP128, CCDC77, RAPGEF3, SYK, RPS12, NUF2, TOMM20, NDUFV2, VAV1, RFLNB, LRRC45, ATP5F1A, HNRNPLL, DOCK11, CLASP1, MAP1S, NDUFS1, EIF1AY, NIBAN1, CEP85L, ATP5F1B, AP2A1, GLUD1, CACYBP, SLC46A2, H2BC26, TUBGCP3, POLB, DR1, MPC2, XRN1, NDUFA12, IFI44, CAND1, EVL, NUP205, CYC1, POC5, DDX6, LONP1, CEP131, CEP135, NONO, EHD1, SRSF4, A2M, MIIP, PLBD1, CEP55, GIT1, NNT, DDX24, ACTN1, MTX2, HAUS6, ARPC1B, SMC3, TAX1BP1, RPS8, RTCB, DGKA, MTREX, SMC1A, EIF1, BCKDK, PRKD2, PSMD2, POLG2, APLP2, GC, SMARCE1, ARID2, CNP, SNRNP200, SUPV3L1, CEP152, TMEM43, NUP98, PRDX2, USP10, VAPA, NOP9, SPCS3, NOS1, BDH1, PES1, CSE1L, VPS11, DDX39B, TCF7, SRPRB, SMARCA5, SARNP, GTF2B, CD8A, CALD1, EMC4, ARPC3, FARSA, DNAJB11, PGK1, OAS1, LEMD2, KIF11, PRSS16, CHCHD3, DEK, EIPR1, H1-3, NFIC, CETN2, SPATA2, ZC3HAV1, KRAS, GNAI2, H2AZ1, ERGIC1, SAMM50, HNRNPL, DHODH, THEM6, CUX1, MPG, ARHGAP26, HDAC2, PELP1, CTNNA1, OPA1, SRSF1, ALYREF, ARF1, DNAJA3, TSLIG3A, RFC2, DNAJB6, DTX3L, RGS19, RPS5, PDIA2, HNRNPM, BIN2, EIF2AK2, WASHC4, CCDC18, SYNCRIP, LUC7L3, KARS1, MAP4K1, PNPT1, YTHDF2, ILF3, TUFM, ALDOA, KCTD12, IL4I1, AKAP13, UQCRC1, LRCH1, VCL, EEF1G, NDUFS5, CLPX, VIM, TNXB, RBM4, PTPRF, PARL, KCTD10, NUP210, MOGS, COL7A1, RBM12, ATP6V0A4, CIB1, EIF2B4, CCP110, EFTUD2, BTF3L4, HAUS2, MPDU1, MSH6, FOXK1, RAC1, ZCCHC3, GTPBP4, SRPK2, TIMM50, LPAR2, SAP18, PKM, DIP2B, CD8B, PPP2R3C, ARPC5L, AGPAT5, RPL7A, LDHA, EIF5B, DDX50, TMEM11, ARHGDIA, SH3KBP1, PDS5A, VPS39, FXR1, DRG1, HNRNPR, STXBP2, NACA, ARMC10, ABI1, PLK1, XRCC4, RFC1, PLOD3, ESYT2, CETN3, DNAH9, BZW2, USP9X, KRIT1, PRP4K, IKZF3, SHARPIN, EFR3A, GCN1, SMC4, RPL29, NDUFB7, PPP2R1A, PRIM1, PI4KA, FUT8, ESYT1, KCTD20, VPS45, SHBG, DDX31, KIAA0586, RFX5, PAK1IP1, CEP192, ARHGEF1, TCHP, SNAP23, EDC3, GFPT1, MYO1G, RBBP5, ARF6, NELFB, CPSF6, AGPS, IFI44L, NDUFS2, TXNIP, CD1E, LRRC47, COL6A3, YARS2, ATP13A1, PSAP, SF3B1, POC1B, CEP290, TMEM214, SEPTIN6, LRRC40, S100A9, SACM1L, PGLYRP1, MYH13, DDX41, WDR43, ABCA13, TUBGCP5, EIF2S2, RPS28, CNOT10, FNDC3A, NDUFA6, DDOST, IQGAP1, SARM1, LETM1, TXN, AMACR, SMC6, CKAP4, UFL1, MACROH2A1, C2CD3, CSNK2B, ELOB, CPLANE1, VASP, ABI3, ARFGAP2, NME1-NME2, CEP44, TPM3, HNRNPA2B1, AP3B1, ACTR2, NME7, NDUFB6, TMOD1, GCDH, RTCA, MT-CO2, RPL23A, TRA2B, IFI35, PDIA3, CCDC69, SNRPB2, FMNL2, TFAM, MYBBP1A, SND1, RBM25, PHGDH, CDC5L, ACSL1, FAS, NIPSNAP1, ABHD16A, ADD3, ODF2, SMCHD1, MDN1, ARPC5, ANKRD13A, MT-ND5, OBSCN, DERL1, KRT24, ACADS, THY1, CREB1, STOML2, DOK1, PLEC, RPL18, TRIM4, RBM42, NLRC3, H1-0, STXBP3, PTDSS1, PSD4, HDLBP, LGALS8, ILKAP, TUBGCP4, ZHX2, RAB35, SSBP1, STT3B, DHX30, DCTN1, RHOH, MAP1A, KRT10, NUP62, FLII, CBL, SOAT1, HSP90AB1, DNAJA2, DYNC1I2, NCAPG2, HADHA, RUNX1, KIFC1, MAP2K7, CLTA, PIK3CG, XRCC5, DDX21, SH3BP1, PRPS1, STX5, LCP1, DNAJC9, KDM1A, RORC, SCRIB, HSD17B10, PRELP, PDK3, CHMP2A, SH2D1A, GATAD2A, OSBPL8, MED24, NUDC, HSPA9, HSP90AA1, DNAJB4, TNC, GRAMD2B, BSG, SIGLEC1, NIPSNAP2, TNIP3, AP5S1, ECHS1, NAV1, PARP12, DHX15, PAG1, CYFIP2, SMARCD1, PARS2, IKZF1, COPA, COLGALT1, SAMD9, CCT8, DNAJC7, TAOK3, AIFM1, UQCRQ, TRIM38, RPS27A, EIF3A, NCAPD2, KPNB1, SF3B3, SFI1, LRRC59, LBR, YBX1, UHRF1, AK3, EXOC2, RPL15, PTPN6, NDUFB9, KDELR1, EIF2A, UBASH3B, CDK5RAP2, TSG101, ABCE1, RFC5, SFPQ, SCFD1, AFG2A, MYH9, MYO9B, GNAS, AP2M1, CISD2, SNRNP70, LMNB1, EFHD2, ERP27, DNM2, MAP4, AHSA1, CCDC61, NDUFA3, CD2AP, HELZ, CHD4, CSTF3, RPA1, ATP5PD, SBNO1, ZC3H7A, RPL19, CDC37, SMARCA4, MYL12A, NOP58, PIBF1, AP1G1, VAMP5, MYCBP2, NEDD1, PDIA6, ABCD3, UBASH3A, TFCP2, CNTRL, NDUFB5, LAS1L, EMC1, ADAR, SLC25A13, DPM1, ZNF622, SDC4, TOP3B, DDRGK1, TRAF3IP3, RBM43, DNAJB1, TNFAIP3, ACAP1, RPL8, VDAC1, DNAJC13, PRPF19, SMU1, ARRB2, SRPRA, MICOS13, CEP78, EMC3, RAVER1, DMTN, POC1A, H3C6, RPL22, LARP4B, CHMP4B, SGPL1, PPIB, PRKAR2A, SLC29A1, SMAD4, PIK3R1, DOCK8, HAUS1, RPL36AL, SLC25A11, DGKZ, IST1, PUF60, YARS1, TBL2, CUL3, HNRNPU, COL6A1, MMAA, HNRNPH3, RPN2, CEP120, MTMR1, NXF1, EPS15L1, PTPN7, SLTM, ARGLU1, CCDC15, RRBP1, CNOT7, RALA, SRP68, CSRP1, CDK5RAP3, NOP56, CELA1, RNF213, ACSL3, RBM15B, VPS18, TOP2A, RPS6KB2, ZNF326, MTHFD1, MAGT1, NFATC1, CNOT9, DDX3X, CEP41, CEP250, ERCC6L, PRKDC, PLGRKT, LAT, MKLN1, TYK2, CEP68, PIK3CD, SMARCC2, TMCO1, DEF6, GATAD2B, SUPT16H, PDCD4, WDR5, MADD, PIK3C2B, SBF1, CAMK2G, PRPF6, ACOT9, FKBP3, XPO1, NDUFS3, SMARCB1, SRP72, HYLS1, NUP35, CTSW, CALM2, DNMT1, PEX11B, TMEM109, FXR2, MOV10, CCAR2, NCAPD3, RPS18, STAT4, PACSIN2, ARCN1, SNRPD3, RUVBL2, PRIM2, RFC3, MTDH, ARHGAP30, CSNK2A3, SDCCAG8, GNA13, SLC25A12, ANKLE2, MTPAP, SSRP1, HOMER3, STUB1, IK, ANK1, RAD21, ZDHHC13, RUVBL1, BANF1, CCDC22, KIF2C, STK10, RBM39, CDKN2AIP, HSPG2, ITK, NDUFB4, MCM7, RPL26L1, PICALM, ZRANB3, SUB1, EPB41L1, MDH2, MECP2, UQCRC2, UBTF, MYL6, STT3A, PTPRC, RBMXL1, LIG1, CD4, CDC73, TF, DDX47, CORO1C, ZAP70, SYCN, SKAP1, CSK, GNG2, PARP14, HSPA5, ATP6V1B2, NDUFA8, CCDC127, CCT3, APC, AUH, PDK1, RCC2, ATP6V0D1, DDX23, CAPN1, TTC7A, RPS20, NCAPH, SEC61A1, ATP5PB, PTPRCAP, CSNK1G1, THRAP3, GTPBP1, NDUFA2, SPTBN1, STAU1, B2M, CEP76, HSD17B12, RASAL3, EXOC3, RPS3A, TXLNA, STAT3, TECR, SLC4A1, UBAP2L, GNB2, TTN, EMC7, RB1, JAK1, MPHOSPH8, ITM2B, TXK, ATP5F1D, SLC25A3, SNU13, CEP63, RETN, PGAP1, DBT, SPTA1, MPO, THEMIS, GAK, MIB1, NDUFV1, EML3, SMARCD2, VCP, BZW1, BCAP31, LRCH3, PSMC5, VPS51, FGG, FCHO1, FMO2, MED16, EDF1, PRRC2C, DCAF7, CNOT11, LUM, SORBS2, ZC3H15, HAUS7, DENND2D, RPS23, BCL11B, RPL11, SLC25A53, TUBB, CYBRD1, FLOT2, ELANE, EEF2, RPS13, AJUBA, HADHB, VPS13C, IMPA1, RETSAT, POLR2B, SPATA6, HYCC1, AP2B1, ACAT1, FGB, GCC1, DHRS7B, ZNF207, SEC24C, CPSF7, RPS26, CTCF, RPL13, YTHDC2, NDUFS4, MCM3, ZNF24, SEPTIN1, CKAP5, MRE11, TRIM25, CAPN7, TBC1D2B, ATAD1, HMMR, SEC22B, CDC40, RFTN1, WDR59, ABLIM1, HSD17B11, TRAPPC3, ADD1, HAUS5, DOCK2, CAPZB, HPX, U2AF2, SSNA1, HACD2, ATP1A1, HNRNPA0, OFD1, PRDX1, RBCK1, TCP1, HACL2, CCDC181, GLG1, ALMS1, DMGDH, TRAM1, SBDS, TM9SF3, KHDRBS1, CD5, DDX1, CBFB, TUBGCP2, CHAMP1, RPL12, AGO2, FKBP11, PRDX6, PCM1, MCM5, CPT1A, MGST1, ANXA6, PRF1, ATP5MK, TMC8, WASHC5, MVP, CEP85, GPSM3, TMOD3, ACTR1A, VPS16, PREB, RNF114, PSPC1, EIF3D, CAMK2D, ATP6V1A, TMEM41B, NDUFB10, HSPA8, RPS6KA5, RACK1, LPGAT1, HAUS8
Column: 41598_2019_43338_MOESM2_ESM.xlsx-Samples_Report_20160601-Unnamed_6
Caption: The initial analysis (Suppl. Table **1**)  Suppl. Tables 1

Genes (1335): ITK, HAUS1, RUVBL2, IL4I1, PRPF6, CDH1, BST1, EIF4G1, RALGAPB, RBM39, RCC1, RPS23, ERLIN2, ITPR2, NDUFA5, EML3, RPL28, EIF3F, MICOS13, CNTRL, UQCRC2, VDAC2, CEP128, GNB1, EXOC2, MTCH1, LGALS9B, DDX31, RAPGEF3, RPL12, SNRPA, DYRK1A, ADAR, RPL22L1, ETF1, CAND1, RPL4, MTX2, ACTL6A, SLC25A11, SEC23B, TMOD3, AFG2A, HYCC1, VAMP5, ACSL1, VDAC1, NDUFB9, SAP18, CEP78, CSRP1, KIF2C, TFCP2, EEF1G, ARHGDIA, GATAD2A, TBL2, RPS6KB2, AKAP9, CHD1, YTHDC2, LARP4B, FBL, LPAR2, STX5, PRG3, ATP5PO, CAPRIN1, SLC16A1, NDUFB5, CNOT10, LEMD2, NCKAP1L, DCTN4, RBM12, CROCC, NDUFV3, PRKAR2A, SMARCB1, SARM1, PARP1, SACS, DDX21, RPL38, SRSF4, LUM, LRRC47, API5, ARHGEF2, VPS51, LRCH4, TAOK3, MSH2, DOK1, HNRNPA0, CD4, PYCR3, IQGAP2, XRCC6, CARMIL2, PTDSS1, TOP1, REG3A, CEP162, ECHS1, RPL18, UHRF1, RALA, FGG, SCRIB, HNRNPUL2, NCAPD3, NOMO3, SMC6, PCBP1, NPM1, UBASH3B, COPS3, DDX19B, CCDC15, PGAP1, RPS18, ZNF622, TBC1D31, TCF7, KRT10, DHODH, OAS1, ANKLE2, TNC, FXR2, RCC2, HYLS1, SH3BP1, NUP93, EXOC1, PIK3CG, GIMAP1, SUCLG1, KRIT1, ARCN1, ARPC2, HLA-DRB1, CD1E, VASP, CPSF7, SYNCRIP, CTSW, NDUFS8, CDC40, MSH3, CCT4, NUP58, RFX5, NME7, PLTP, FMR1, PEDS1-UBE2V1, MTMR1, RPL7, RPL13, XRCC5, EWSR1, FNDC3A, FKBP11, TWNK, RPL7A, RPS9, DMTN, HSD17B10, PDK1, LMNB1, DNAJC11, FOXK1, RHOT1, RFC4, PGK1, DRG1, DGKA, RBM42, RPL23A, HNRNPL, RTRAF, OFD1, PSIP1, NDUFA11, FMO2, KHNYN, NCAPG2, ARPC5L, ESYT1, PLGRKT, TECR, TRIM25, SDC4, RPS7, RPS19, CHD4, EIF2S2, NXF1, MCM3, ODF2, GTF2B, MTA2, RPS3, MAP1S, ACADS, FMNL2, PFN1, DNMT1, NCOA5, PRP4K, ALDH18A1, GIT1, KRAS, COQ8A, VPS18, MOGS, CDC73, USP8, RBM4, RETSAT, TRAF2, CAMK2G, GLUD2, STOM, TMOD1, PCNT, PARP9, STT3A, TRA2A, PAG1, CYP2U1, NDUFB7, TSLIG3B, SLC4A1, AIFM1, SBNO1, ERCC6L, MYH13, EIF2B4, TRAF3IP3, EIF3L, MKLN1, FERMT3, TMEM11, LRCH3, ARPC3, CORO1B, SRPRB, ABCD3, CD2AP, NHERF1, CAPN1, CYBRD1, PCM1, NCAPG, CNP, XRCC4, PRIM2, HNRNPR, CCDC127, COL7A1, GEMIN5, TUBGCP3, UQCRQ, IQGAP1, H3C6, TMC8, EFR3A, DNAJC9, NTPCR, CNOT9, KPNB1, VCP, MSH6, CEP63, CSNK2A3, MESD, CEP68, AP5S1, RPS6KA5, GBP2, CYB5R1, KIF11, NDUFA8, MGST1, ADD2, STUB1, TAX1BP1, ACAT1, HSP90AB1, LMNA, ITSN2, RPS27A, SKAP1, EMC8, MPP1, RPS8, RPL36AL, SUPT16H, RBCK1, ATP5PB, NLRX1, ARHGEF1, KCTD12, SMARCA4, SH2D1A, LETM1, SCLT1, MDH2, APOOL, HAUS3, PLOD3, ATAD1, DOCK8, AGK, EIF4A1, CYC1, TRIP12, CEP43, DDX47, VDAC3, CEP41, NEK2, PLBD1, CHMP4B, WDR59, SKIC8, CCT7, DOCK10, DNM2, HNRNPF, PRSS3, CHMP1B, DPM1, DMGDH, NDUFA12, NDUFA6, CAMK2D, CD47, IKZF2, ATP5MGL, DDX41, ABCA13, PKM, SRSF3, ERP27, H4C4, JAK1, RBMXL1, ABCF1, CEP97, SBDS, VAV1, NNT, CCDC22, LONP1, SAMM50, PAICS, IMPA1, PIK3R1, RGS19, C1QC, KCTD10, GPNMB, ARF1, ABHD16A, EIF5B, YY2, VRK3, POC1B, CKAP4, TM9SF3, AKR1B1, HDLBP, ESYT2, MRPL12, DPF2, ANP32D, DCTN1, TCP1, PHB2, CLASP1, SUN2, HNRNPH3, LUC7L2, PIBF1, VCL, RASAL3, PARP12, THEMIS, SNRNP40, CCT6A, SNRPB, CCNY, TIMM50, ILF2, ARHGEF4, MECP2, TMA16, CIB1, CLPX, UBASH3A, SFI1, ISG15, CEP295, RPL19, OGT, RPL15, AP3D1, ATP5MK, SYK, TMT1A, NDUFB11, TNIP3, BTF3L4, DARS1, TRIM38, HSD17B11, HLA-DQB1, HSPA9, PYCR1, DIMT1, HNRNPU, EIF4G3, STT3B, EIF3G, PSPC1, LGALS8, RTCB, CEP85, TNXB, ACAP2, SNRPA1, BUB3, ITM2B, EIF4A3, DNAJC7, LIG4, PPP2R1A, NDUFS1, KIFC1, SYNJ1, HSPG2, HCFC1, EEF1B2, DNAJB6, RUVBL1, RPLP1, ATP1A1, CEP290, SCYL1, EDC4, SERBP1, USP39, PRPS1, VPS13C, HACD3, DNAH9, NEDD1, RPL36, CHCHD3, PRF1, FLII, CTCF, VPS39, AGPS, ZNF512, MYL12A, PLEC, MPC2, SF3B1, CDKN2AIP, RPL11, FKBP3, ANG, GNAS, SND1, DENND2D, SGPL1, PRELP, LCP1, KIAA0753, SAR1A, WASHC5, DDX5, PA2G4, TEX10, HSDL1, SLC29A1, DLAT, HBS1L, GAR1, ERBIN, XRN1, SSBP1, H2AC21, STAU1, NFXL1, PACSIN2, RPL29, CCDC69, PTPRF, ADD3, PTPN6, NDUFA10, ARRB2, COL17A1, DCTN2, EMC2, SEC11A, AUH, NAP1L1, PREB, WRAP73, PITPNM2, BUD31, DDX24, PTBP1, ENO1, POLDIP3, CEP83, PDIA3, TWF2, ATP5F1A, DHX29, YTHDF2, H1-3, NMT1, RPL30, UBTF, PLRG1, SRP68, CLIP2, HADHB, TRAM1, RNF213, CAMP, UPF1, RALGAPA1, SBF1, SPATA6, RBM14, CNOT1, RFTN1, RPL34, RBM43, CEP192, CDC37, MAPKBP1, POLB, RPS5, SRP72, BIN2, MOV10, CYLD, PGAM5, GNB2, SPTB, HAUS6, CCP110, TCHP, CNOT11, VAV3, SNU13, NELFB, MYO1C, GPSM3, CUL3, CEP57, DGKZ, COL6A1, POLG2, RBM15B, EFTUD2, RPL5, NDUFS7, UQCR10, CELA1, AP2A1, RPL26L1, GTPBP4, HSPD1, MGST3, USP9X, RPS4X, FCHO1, HSPA8, ZRANB3, PRSS16, SEPTIN1, BRK1, DTX2, RBM25, GCC1, SULT1A2, TAP2, PRKD2, RPL27A, GFPT1, CD5, ELMO1, FLNA, TLK2, GRAMD2B, DNAJB11, TOP2A, HACD2, ZC3H7A, RPL22, KIAA0586, MVP, PRDX2, WDR18, GTF2I, KARS1, MCM7, DDX50, MIOS, GSN, HSPA1A, CCDC181, KDM1A, TOP2B, PDIA2, RACK1, POC1A, TTC7A, VIM, IPO5, EIF1, COPB2, SERPINI2, HSP90AA1, SDCCAG8, MZT2A, MYCBP2, P4HB, H2BC26, NDUFA2, NFATC1, NDUFA3, ACSL3, EXOG, LARP1, PRIM1, MED16, MAP4K1, ECPAS, PRPF19, TSG101, NDUFS2, HNRNPK, EMC3, HAUS2, PIGS, HADHA, APOO, MCM5, MIIP, AKAP13, MORC3, FMNL1, SNAP23, RALY, KRT24, CALD1, SORBS2, TCERG1, GOLGA7, PPP2R3C, NUP62, NOP56, SMARCA2, MOCS3, CD8A, STXBP2, RETN, FUT8, APC, DEF6, CHAMP1, ARPC1B, ALDOA, ACTN1, DR1, SSNA1, APEX1, HELZ, HP1BP3, ARHGAP26, CDC5L, CAMK1D, H2AZ1, SRSF7, SEPTIN2, HSPE1, RNF114, HAUS7, WASF2, ILF3, PPIB, MAP1A, ABCE1, TUBGCP4, CEP44, AGPAT5, DYNC1H1, SYMPK, ATP6V1A, MYBBP1A, VPS45, CEP135, HSD17B12, PIK3CD, SLC25A1, NUP205, BSG, COPA, HDAC2, PSAP, HACL2, TMEM33, A2M, HAUS8, ORC3, XPO1, PGLYRP1, DDX17, VRK1, RFLNB, CEP85L, NIPSNAP2, FOXP1, NIPSNAP3A, LCK, PTPN7, CPT1A, CDK5RAP3, GNG2, LACTB, ATP2A2, POLR2B, ATAD3C, KCTD20, ZDHHC5, GSTP1, MATR3, BANF1, CORO1C, NOP9, RFC1, NDUFB4, CDC50A, SNRNP70, NUP88, DDOST, EEF2, ELMO2, SMAD4, ILKAP, TSLIG3A, OBSCN, PDIA6, ANKRD13A, CCDC18, SEPTIN6, KHDRBS1, BRI3BP, NONO, STK10, RFC3, ACTR1A, CEP95, PTPRC, IFI35, ARGLU1, RHOH, CSNK2B, ZNF24, PRKACB, PABPC3, ARF6, NUDC, BCL11B, CEP250, ALDH3A2, HYOU1, RPS13, CAPN7, HLA-DQA2, STOML2, CBL, PIK3C2B, VCAM1, FAR1, HNRNPA2B1, SRP54, RB1, DNAJA2, SMPD4, CETN3, SRPK2, MYL6, NUP107, VIPAS39, TFAM, PES1, TMEM214, NOP58, SNRNP200, HYCC2, TNFAIP3, SPTBN1, SPATS2, SEPTIN9, SLC25A13, TMEM41B, CD8B, DEK, DYNC1LI1, EIF5AL1, TRIM4, RTTN, NDUFC2-KCTD14, TUFM, LAS1L, RTCA, ABI3, SPTA1, HNRNPLL, TXLNA, CKAP5, VRK2, TYK2, RIPK1, ANXA6, EEF1D, RRBP1, DHX30, SSRP1, EIF2AK2, PDK3, EMC1, MAP4, ARHGAP30, IK, EVL, NIBAN1, SPCS2, SMARCC2, CISD2, C2CD3, SQSTM1, AJUBA, GNA13, DHX9, DDX39B, EIF2S1, TUBGCP6, HSP90B1, EIF1AY, STX4, SMCHD1, ERP29, STAT3, PI4KA, NXT2, PRKAR2B, MACROH2A1, RPS6, ATP13A1, SARNP, SMU1, HNRNPAB, KTN1, BZW2, NUP98, CSK, PAFAH1B1, NUP210, RPS27L, IMMT, BDH1, NOS1, EEFSEC, B2M, CETN2, DDX3X, NLRC3, EMD, IDH2, JUP, SEC22B, ADD1, CSNK1G1, SRSF10, RPS3A, CAPN5, RPS12, RGPD8, GP2, NDUFV2, SACM1L, DYNC1I2, VPS16, SAFB, LDHB, CSTF3, MYH9, ABCC4, DNAJC13, HSD17B4, SFPQ, U2AF2, CCHCR1, SMARCD1, CSNK1A1, H1-10, MED24, CCDC61, CAPZB, MAPRE2, TRAF4, RPL9, MMAA, GZMB, PAN2, MPDU1, MANF, DOCK11, DNAJA3, PDS5B, NUDT21, NFIC, GFOD1, IST1, EIF4G2, NUF2, CDK1, RAVER1, ACTR2, CCT3, WDR5, ABLIM1, SOAT1, HPX, LRRC59, RPL3, EDF1, HNRNPD, BCKDK, CLU, NDUFB10, CARD6, TPM3, TUBB, SRSF6, FGA, U2AF1, PUF60, YBX1, FGB, NUP133, G3BP1, ZNF326, AGO2, DKC1, TUBGCP2, RPL8, AK3, RPN2, MPEG1, AMACR, PAK1IP1, PTPRCAP, PDCD4, TOP3B, DNAJB4, AGRN, AHSA1, EDEM1, SHBG, MORF4L1, DNAJB1, ARHGAP45, NOP2, RPL35A, NUP35, EIPR1, CEP350, SEC61A1, ARFGAP2, NDUFV1, TMPO, RPL37A, PSMD2, HOMER3, DYNLL1, LPCAT3, ATP5PD, DCAF7, CORO1A, CCT8, NAAA, DIP2B, ARID1A, ERGIC1, ATP5F1D, CEP76, RBPJ, ZHX2, PRDX6, LRRC40, CEP120, RAB35, NAV1, CHMP2A, STXBP3, RORC, IFI44L, MRE11, CLASP2, NDUFS3, SMC4, RPS28, PLPP3, KIF2A, UQCRC1, NACA, CACYBP, CAPZA2, PARS2, FARSB, AKNA, HMMR, CCT2, MIB1, S100A9, HAUS5, MTDH, EIF2A, ARMC10, FLOT2, EMC7, TF, FARSA, DTX3L, CD74, SMC1A, SATB1, BAG2, LDHA, MADD, SPATA2, CDK5RAP2, SNRPB2, NCAPD2, SLC43A3, RPS15, ABI1, MPHOSPH8, VAPA, NUP160, MAN2A1, ANK1, HLA-C, XRCC1, MPO, NR3C1, PLK1, TMEM43, TXK, CEP55, PELP1, PRRC2C, PICALM, CLPTM1L, BCAP31, MTREX, AP1G1, SAMD9, SMC2, CNTROB, TTN, POC5, NDUFS5, ABCF2, TXNIP, FN1, MAP2K3, PSMC5, GAK, ZNF207, TMCO1, ATP5F1B, RPL6, RFC5, STAT4, COL6A3, PRDX1, TRA2B, EIF3A, MSN, WDR43, EIF2S3, CEP131, ELANE, PRPF8, GNLY, EMC4, PNKP, GNAI2, ZC3H15, AP2B1, BZW1, LMNB2, DDX18, DNTT, SLC25A3, RBBP4, CALM2, YARS2, PDS5A, GLG1, ARPC4, IFI44, SLTM, AKIP1, ANP32E, GCDH, TXN, MAP2K7, SUPV3L1, SF3B3, MYO18A, EDC3, EXOC4, DHX15, NIN, EPB41L1, THRAP3, U2AF1L4, SLC46A2, PHGDH, SPTAN1, CORO2A, AFG3L2, CEP152, RPS15A, EXOC3, MTHFD1, RPS21, COXFA4, CLTA, EFHD2, MYO1G, RPS26, MTCH2, PARL, IKZF1, NCAPH, DERA, CELA3B, LBR, DHRS7B, EIF3D, CBFB, GC, NDUFB6, ARPC5, TOMM20, OPA1, ARHGAP4, AP2M1, VPS4B, OAS2, ATP6V0D1, OSBPL8, MDH1, GTPBP1, MDN1, WDR90, CCDC77, AP3B1, SLA, KDELR1, RPA1, DERL1, CYFIP2, RUNX1, GNPNAT1, PACS1, ATP5MF, PHF2, CUX1, UFL1, PARP14, SNRPD2, GATAD2B, TIMM21, SNRPD3, DOCK2, RNASE6, ALMS1, ALYREF, DBT, LIG1, LUC7L3, RASGRP2, LRCH1, H1-0, SEPTIN7, TRAPPC3, ACOT9, SPICE1, CFB, TBC1D2B, STIP1, CTNND1, EPS15L1, YARS1, ZAP70, DDX23, PSD4, RBM15, FLNB, GRK2, NIPSNAP1, ANP32B, RNF31, ELOB, SLC25A12, PHB1, SLC25A4, SUB1, RFC2, EHD1, PRKDC, LRRC45, UBAP2L, EIF3CL, MPG, FLOT1, MTPAP, CREB1, NUCLEOLIN, CNOT7, LPGAT1, SRSF1, SMARCD2, THEM6, DDX6, ATP6V0A4, HNRNPM, SYCN, ZC3HAV1, LAT, RPS20, EPB41, GMPR2, CPSF6, COLGALT1, GNL3L, GCN1, DECR1, CLTC, GSE1, ZDHHC13, CTRB1, IMPDH2, DDX1, LIME1, VPS11, SMARCA5, SPCS3, MAGT1, UBXN4, MAP4K4, SMC3, SEC24C, CPLANE1, ZCCHC3, RPL18A, KIF4B, RBBP5, VPS33B, FXR1, NDUFS4, SH3KBP1, SHARPIN, ARHGAP9, RAC1, SIGLEC1, CCAR2, DARS2, PNPT1, TARDBP, MYO9B, CARD19, ATP6V1B2, CTNNA1, LRRCC1, PEX11B, HSPA5, SCFD1, SMARCE1, LIG3, CEP70, SLC25A53, DDRGK1, NMI, IKZF3, ARID2, THY1, APLP2, RPN1, DOCK5, NAPA, FAS, TUBGCP5, TMEM109, CSE1L, ACAP1, SRPRA, NME1-NME2, RAD21, ACTR3, TRANK1, USP10, RDH11, IGF2BP3, MKRN2, WASHC4
Column: 41598_2019_43338_MOESM2_ESM.xlsx-Samples_Report_20160601-Unnamed_8
Caption: The initial analysis (Suppl. Table **1**)  Suppl. Tables 1

Paper: PMC6510768 (part 1 of 2)
